Source: Rummagene, which extracts columns of genes from supplementary tables. Genes are given as human symbols even where the study used another organism, and not in the table's order.

Genes (356): ABCC5 ABL1 ABRAXAS1 ACTA2 ACVR1B ADA2 AIMP2 AKT1 AKT2 AKT3 ALK APC AR ARAF ARID1A ARID1B ARID2 ASAH1 ASXL1 ATG4B ATM ATP7B ATR ATRX AURKA AURKB AURKC AXIN2 BAP1 BCL2 BCL6 BCOR BCORL1 BCR BIRC3 BLM BNIPL BORCS8-MEF2B BRAF BRCA1 BRCA2 BRIP1 BRSK2 BTK BYSL C11orf65 C12orf43 C16orf86 CA5B CALR CARD11 CBARP CBL CBLB CCND1 CCND3 CCNE1 CD274 CD79B CDC73 CDH1 CDK12 CDK4 CDK6 CDKN2A CEBPA CHEK1 CHEK2 CIC CREBBP CRLF2 CSF1R CSF3R CTCF CTNNB1 CUX1 CYLD DAXX DDR2 DICER1 DNAH1 DNAH6 DNAJB2 DNAJC6 DNM2 DNMT3A DOT1L DRC12 DTYMK EED EGFR EGLN1 ENKD1 EP300 EPAS1 EPHA5 EPM2AIP1 EPN1 ERBB2 ERBB3 ERBB4 ERG ESR1 ETFRF1 ETV6 EVI2A EXO1 EZH2 FAM20A FANCA FANCC FANCD2 FANCD2OS FANCE FANCF FAS FBXO11 FBXW7 FGF4 FGF6 FGFR1 FGFR2 FGFR3 FGFR4 FH FLCN FLT3 FLT4 FRS2 FUBP1 GALNT12 GATA2 GATA3 GEN1 GNA11 GNAQ GNAS GREM1 GRIN2A H1-5 H2AC4 H2AC7 H3-3A H3-4 H3C11 H3C2 H3C4 H4C13 H4C2 HGF HMGXB3 HNF1A HOXB13 HPDL HSP90AA1 HSPA4L ID3 IDH1 IDH2 IFI30 IGF1R IGFLR1 IGL IKZF3 IL5 IL7R INHBA IRF4 JAK1 JAK2 JAK3 KAT6A KDM5C KDM6A KDR KEAP1 KHDC4 KIT KLC1 KMT2A KMT2B KMT2C KMT2D KRAS LETM1 LGALS9 LGALS9B LGALS9C LIMD2 LRP1B LTBP4 MAP2K1 MAP2K2 MAP3K1 MAP3K14 MAP4K2 MCL1 MCRIP1 MDM2 MDM4 MED12 MEF2B MEN1 MET METTL23 MFSD11 MIEN1 MITF MLH1 MRE11 MRPS18C MSH2 MSH6 MTCL2 MTOR MUTYH MXRA7 MYCL NEXN NF1 NF2 NFE2L2 NFKBIA NKX2-1 NKX2-2 NKX2-4 NOTCH1 NOTCH2 NOTCH3 NPM1 NSD1 NSD2 NTRK1 NTRK2 NTRK3 OSMR PA2G4 PALB2 PARD6A PAX5 PBRM1 PDE9A PDGFRA PDGFRB PHF7 PHKG2 PIK3CA PIK3R1 PIK3R2 PIM1 PKD1 PLCG1 PMS1 PMS2 POLD1 POLE PPM1D PPP1R27 PRAC2 PRDM16 PRKAG1 PRKAR1A PRKDC PRSS1 PRSS21 PRUNE1 PTCH1 PTEN PTPN11 PTPN9 PTPRN2 PXMP2 RAC1 RAD21 RAD23A RAD50 RAD51 RAF1 RASGEF1A RB1 REEP5 REEP6 RET RHEB RHOA RIBC1 RIT1 RNF43 ROS1 RUNX1 SDHB SETBP1 SETD2 SF3B1 SH2B2 SH2D2A SLC13A2 SMAD4 SMARCA4 SMARCB1 SMC1A SMC3 SMO SOCS5 SOX8 SPOP SPRTN SRC SRP19 SRSF2 STAG2 STAT3 STK11 STRADA SUFU SUZ12 SYN1 TAL1 TCF3 TENT5C TERT TET2 TGFBR2 TIMM8A TMED1 TMEM108 TNFAIP3 TNFRSF14 TP53 TRAF3 TRB TSC1 TSC2 TSGA10 TSHR TSNARE1 TSPAN31 TUBA4B U2AF1 U2AF1L4 U2AF2 UBXN2B VHL WT1 XPO1 XRCC3 XRN1 ZBTB22 ZBTB32 ZFYVE21 ZNF217 ZNF276 ZNF496 ZNF598 ZPBP2 ZRSR2
Column: 41598_2025_96204_MOESM1_ESM.xlsx-LC1_P2_S2-ANN_GENE

Genes (361): ABCC5 ABL1 ABRAXAS1 ACTA2 ACVR1B ADA2 AIMP2 AKT1 AKT2 AKT3 ALK APC AR ARAF ARID1A ARID1B ARID2 ARMH1 ASAH1 ASXL1 ATG4B ATM ATP7B ATR ATRX AURKA AURKB AURKC AXIN2 BAP1 BCL2 BCL6 BCOR BCORL1 BCR BIRC3 BLM BNIPL BORCS8-MEF2B BRAF BRCA1 BRCA2 BRIP1 BRSK2 BTK BYSL C11orf65 C12orf43 C16orf86 CA5B CALR CARD11 CBARP CBL CBLB CCND1 CCND3 CCNE1 CCNL1 CD274 CD79B CDC73 CDH1 CDK12 CDK4 CDK6 CDKN2A CEBPA CHEK1 CHEK2 CIC CREBBP CRLF2 CSF1R CSF3R CTCF CTNNB1 CUX1 CYLD DAXX DDR2 DICER1 DNAH1 DNAH6 DNAJB2 DNAJC6 DNM2 DNMT3A DOT1L DRC12 DTYMK EED EGFR EGLN1 EMC3 ENKD1 EP300 EPAS1 EPHA5 EPM2AIP1 EPN1 ERBB2 ERBB3 ERBB4 ERG ESR1 ETFRF1 ETV6 EVI2A EXO1 EZH2 FAM20A FANCA FANCC FANCD2 FANCD2OS FANCE FANCF FAS FBXO11 FBXW7 FGF4 FGF6 FGFR1 FGFR2 FGFR3 FGFR4 FH FLCN FLT3 FLT4 FRS2 FUBP1 GALNT12 GATA2 GATA3 GEN1 GNA11 GNAQ GNAS GREM1 H1-5 H2AC4 H2AC7 H3-3A H3-4 H3C11 H3C2 H3C4 H4C13 H4C2 HGF HMGXB3 HNF1A HOXB13 HPDL HSP90AA1 HSPA4L ID3 IDH1 IDH2 IFI30 IGF1R IGFLR1 IGL IKZF3 IL5 IL7R INHBA IRF4 JAK1 JAK2 JAK3 KAT6A KDM5C KDM6A KDR KEAP1 KHDC4 KIT KLC1 KLLN KMT2A KMT2B KMT2C KMT2D KRAS LETM1 LGALS9 LGALS9C LIMD2 LRP1B LTBP4 MAP2K1 MAP2K2 MAP3K1 MAP3K14 MAP4K2 MCL1 MCM4 MCRIP1 MDM2 MDM4 MED12 MEF2B MEN1 MET METTL23 MFSD11 MIEN1 MITF MLH1 MRE11 MRPS18C MSH2 MSH6 MTCL2 MTOR MUTYH MXRA7 MYCL NF1 NF2 NFE2L2 NFKBIA NKX2-1 NKX2-2 NKX2-4 NOTCH1 NOTCH2 NOTCH3 NPM1 NSD1 NSD2 NTRK1 NTRK2 NTRK3 OSMR PA2G4 PALB2 PARD6A PAX5 PBRM1 PDE9A PDGFRA PDGFRB PHF7 PHKG2 PIK3CA PIK3R1 PIK3R2 PIM1 PKD1 PLCG1 PMS1 PMS2 POLD1 POLE PPP1R27 PRAC2 PRDM1 PRDM16 PRKAG1 PRKAR1A PRKDC PRSS1 PRSS21 PRUNE1 PTCH1 PTEN PTPN11 PTPN9 PTPRN2 PXMP2 RAC1 RAD21 RAD23A RAD50 RAD51 RAF1 RASGEF1A RB1 REEP5 REEP6 RET RHEB RHOA RIBC1 RIT1 RNF43 ROS1 RUNX1 SDHB SETBP1 SETD2 SF3B1 SH2B2 SH2D2A SLC13A2 SMAD4 SMARCA4 SMARCB1 SMC1A SMC3 SMO SOCS5 SOX2 SOX8 SPOP SPRTN SRC SRP19 SRSF2 STAG2 STAT3 STK11 STRADA SUFU SUZ12 SYN1 TAL1 TAPBP TCF3 TENT5C TERT TET2 TGFBR2 TIMM8A TMED1 TMEM108 TNFAIP3 TNFRSF14 TP53 TRAF3 TRB TSC1 TSC2 TSGA10 TSHR TSNARE1 TSPAN31 TUBA4B U2AF1 U2AF1L4 U2AF2 UBXN2B VHL WT1 XPO1 XRCC2 XRCC3 XRN1 ZBTB22 ZBTB32 ZFYVE21 ZNF217 ZNF276 ZNF496 ZNF598 ZPBP2 ZRSR2
Column: 41598_2025_96204_MOESM1_ESM.xlsx-LC1_P2_S3-ANN_GENE

Genes (1556): AAMP ABCA2 ABCC5 ABCC6 ABHD6 ABI3BP ABL1 ABL2 ABLIM2 ABR ABRAXAS1 ABT1 ABTB2 ACBD3 ACOXL ACSF2 ACSF3 ACTA2 ACTB ACVR1B ADA2 ADAM11 ADAM18 ADAM19 ADAM29 ADAMTS1 ADAMTS17 ADAMTSL1 ADAMTSL2 ADAR ADAT3 ADCY5 ADCYAP1R1 ADGRA1 ADGRD1 ADGRD2 ADRB3 AEBP1 AEBP2 AFG1L AGAP3 AGBL1 AGBL5 AGMO AGPAT3 AGRN AHCY AHRR AIG1 AIMP2 AK7 AKT1 AKT2 AKT3 ALDH3B1 ALK AMPH ANGPTL5 ANK1 ANKFY1 ANKHD1 ANKHD1-EIF4EBP3 ANKRD36C ANO2 ANO9 ANP32A ANXA3 APBA3 APC APOL3 AR ARAF ARAP2 ARFGEF2 ARHGAP28 ARHGAP39 ARHGAP40 ARHGAP45 ARHGDIG ARHGEF1 ARHGEF16 ARID1A ARID1B ARID2 ARL15 ARPC2 ARRB1 ARRDC2 ARSI ARVCF ASAH1 ASIC2 ASPSCR1 ASXL1 ATCAY ATG10 ATG2B ATG4B ATM ATP10A ATP10D ATP11A ATP1B3 ATP2A3 ATP4B ATP6V1B1 ATP7B ATP8A1 ATP8A2 ATP8B4 ATR ATRX ATXN1L AURKA AURKB AURKC AXIN1 AXIN2 B4GALNT2 B4GALNT3 BAIAP2L1 BAP1 BARHL2 BCAR3 BCAS4 BCL11A BCL11B BCL2 BCL2L1 BCL2L14 BCL6 BCOR BCORL1 BCR BHLHE22 BHMT BICC1 BIRC3 BIRC5 BLM BMPR1B BNIP5 BNIPL BOK BOP1 BORCS8-MEF2B BRAF BRCA1 BRCA2 BRIP1 BRPF3 BRSK1 BRSK2 BTBD19 BTK BYSL C10orf90 C11orf21 C11orf58 C11orf65 C12orf43 C16orf86 C1QTNF12 C20orf203 C22orf15 C2CD2 C2CD3 C4orf50 CA5B CACNA1B CACNA1C CACNA1D CACNA1H CACNA2D2 CACNA2D4 CACNG3 CACNG4 CADM1 CALR CAMP CAMSAP1 CAMTA1 CAPZB CARD11 CASKIN2 CASR CASZ1 CAVIN2 CBARP CBL CBLB CBLC CBS CCBE1 CCDC28B CCDC32 CCND1 CCND3 CCNE1 CCNJL CCNL1 CCR1 CCR3 CCZ1 CD151 CD226 CD274 CD37 CD79A CD79B CDC34 CDC42EP4 CDC73 CDH1 CDH13 CDH16 CDH4 CDK12 CDK18 CDK3 CDK4 CDK6 CDKAL1 CDKN2A CEACAM20 CEBPA CEBPB CEP112 CEP126 CEP41 CERS2 CERS4 CFAP20DC CFAP46 CFAP61 CFAP74 CFAP77 CHCHD10 CHCHD3 CHD5 CHD6 CHEK1 CHEK2 CHLSN CHODL CHPF2 CHRNA4 CHST15 CIC CIMIP2A CLCN4 CLCNKB CLDN10 CLEC16A CLEC3A CLIP3 CLMB CLMP CLN8 CLSTN1 CLSTN2 CNGB1 CNKSR1 CNTNAP2 COL16A1 COL17A1 COL23A1 COL26A1 COL4A1 COMMD1 COPG2 COPS7B COQ8A CORIN CORO2B CPNE2 CPNE4 CPQ CRAMP1 CRB3 CREB5 CREBBP CREBRF CRIP1 CRLF2 CRLF3 CRMP1 CROCC CRTC3 CRYBG3 CSDE1 CSF1R CSF2RA CSF3R CSMD2 CSMD3 CTBP2 CTCF CTDP1 CTIF CTNNA1 CTNNB1 CTNNBIP1 CTNNBL1 CUX1 CUX2 CXCL12 CXCL13 CXCR4 CYBC1 CYLD CYP4Z1 DACH1 DAGLA DAGLB DAOA DAXX DBF4B DCAF12L1 DCC DCDC2 DCHS1 DCLK2 DCP1B DCT DDAH1 DDR2 DDX51 DEGS2 DENND1C DENND2A DENND4A DENND6B DGKB DGKH DHRS12 DICER1 DIP2C DKK4 DLG1 DLG3 DLG5 DLGAP1 DLGAP2 DLGAP4 DMD DMGDH DNAAF3 DNAAF5 DNAH1 DNAH2 DNAH3 DNAH5 DNAH6 DNAJA3 DNAJB2 DNAJB6 DNAJC11 DNAJC13 DNAJC22 DNAJC25 DNAJC25-GNG10 DNAJC6 DNAL1 DNER DNM2 DNMBP DNMT3A DNTTIP1 DOCK1 DOCK2 DOCK4 DOLPP1 DOP1B DOT1L DPF1 DPYSL4 DSCAM DSCAML1 DTL DTNB DTYMK DUSP10 DUSP12 DVL3 E2F8 ECHS1 EED EEF1D EEFSEC EFHC1 EGFR EGLN1 EGLN2 EHD1 EIF2B5 EIF3M EIF4EBP2 EIF5 ELN ELP4 EMC3 EMC8 EMID1 EMILIN1 EML1 ENKD1 ENPP6 EP300 EPAS1 EPDR1 EPHA3 EPHA5 EPHA8 EPHB1 EPHB4 EPM2AIP1 EPN1 EPS8L3 ERBB2 ERBB3 ERBB4 ERG ERGIC1 ERICH1 ESR1 ESX1 ESYT1 ESYT2 ETFRF1 ETNK1 ETV6 EVC EVI2A EVI5L EVL EVPL EXD3 EXO1 EXOC2 EXOC3L1 EXOC6B EYA2 EYS EZH2 FADS1 FADS2 FAM107A FAM110D FAM120C FAM178B FAM186A FAM20A FAM20C FAM219A FAM222B FAM50A FAM76A FAM78B FAM81A FANCA FANCC FANCD2 FANCD2OS FANCE FANCF FARP1 FARS2 FAS FBLN2 FBXL13 FBXL18 FBXL7 FBXO11 FBXW7 FEN1 FGD1 FGF6 FGFR1 FGFR2 FGFR3 FGFR4 FH FHIP1A FHIP2B FHIT FHOD3 FIP1L1 FLCN FLI1 FLT3 FLT4 FOSL2 FOXB1 FRMD4B FRS2 FTCD FUBP1 FUT7 FYB1 FZR1 G2E3 GABARAPL1 GADD45A GAK GAL3ST2 GALNT12 GALNT2 GALNT9 GALR2 GAS2 GAS7 GATA1 GATA2 GATA3 GATA5 GATAD1 GATD1 GCNA GDPD5 GEN1 GET1 GGN GJD2 GK GLI2 GLI4 GLIS2 GLP1R GNA11 GNA15 GNAI2 GNAO1 GNAQ GNAS GNB1 GNS GOLGA3 GOPC GOSR1 GPATCH4 GPATCH8 GPBAR1 GPC6 GPD1L GPHN GPR141 GPR20 GPR26 GREM1 GREM2 GRHL1 GRID1 GRIK2 GRIN2A GRM8 GRTP1 GSTM5 GSTP1 GTF3C1 H1-5 H2AC13 H2AC14 H2AC4 H2AC7 H2BC12L H2BC13 H2BC14 H3-3A H3-4 H3C10 H3C11 H3C2 H3C4 H3C6 H4C13 H4C2 HAS1 HCN2 HCN4 HDAC2 HDAC4 HDAC8 HECW2 HELLS HELZ2 HEXD HEXIM2 HFE HGF HHLA1 HIF3A HILPDA HIVEP3 HLA-G HMG20B HMGXB3 HNF1A HNF1B HOMER2 HOXA10 HOXA7 HOXB13 HOXD1 HPDL HPS1 HSDL2 HSF2BP HSP90AA1 HSP90B1 HSPA4L HSPB6 HSPG2 HSPH1 HTR6 HYOU1 ICA1 ICE2 ID3 IDE IDH1 IDH2 IFI30 IFNLR1 IFT54 IGF1R IGFBP5 IGFLR1 IKZF1 IKZF3 IL34 IL7R INF2 ING5 INHBA INSR INSYN2B INTS4 IQCC IQSEC1 IRF4 IRS1 ISOC2 IST1 ISY1-RAB43 ITGA2B ITGA9 ITIH6 ITM2C JADE2 JAG2 JAK1 JAK2 JAK3 JAKMIP1 JAKMIP3 JUP KANSL1 KAT6A KATNIP KCNA1 KCNAB1 KCNAB2 KCNC4 KCNJ11 KCNK12 KCNK18 KCNK6 KCNQ1 KCNT2 KCNV2 KCTD2 KDM1B KDM5C KDM6A KDM6B KDR KEAP1 KHDC4 KHDRBS2 KHK KIAA1671 KIF1A KIF26B KIF9 KIT KLC1 KLHDC4 KLHL32 KLLN KMT2A KMT2B KMT2C KMT2D KRAS KREMEN2 KRT72 KRT73 KRTAP10-2 LAMA4 LAMB2 LARP4B LARS2 LCA5L LCN9 LDHA LDHC LDLRAD3 LDLRAD4 LETM1 LGALS9 LGALS9B LGALS9C LHFPL6 LHPP LIMD2 LIME1 LIMK2 LIN9 LINGO1 LIPC LLGL1 LMBR1 LMTK1 LMTK3 LPCAT1 LRCH3 LRP1B LRP5 LRP6 LRRC17 LRRC45 LRRFIP2 LRRN1 LRSAM1 LRTM2 LSM14B LSM4 LSR LTBP4 LTO1 LYRM4 LYST MACC1 MAD1L1 MANBA MAP2K1 MAP2K2 MAP2K4 MAP3K1 MAP3K14 MAP3K9 MAP4K2 MAPK1 MAPK15 MAPK8IP3 MARF1 MATCAP1 MATK MATR3 MB MB21D2 MBNL2 MCL1 MCM3AP MCM4 MCRIP1 MDGA1 MDH2 MDM2 MDM4 MED12 MED27 MEF2B MEN1 MEST MET METTL23 MFSD11 MGAT1 MGAT5 MGMT MICU3 MIEN1 MIF MIGA2 MIMS2 MITF MKS1 MLF2 MLH1 MLLT3 MMP11 MOB2 MORN1 MORN4 MPRIP MRC2 MRE11 MRPS18C MRPS22 MS4A4E MS4A6E MSH2 MSH6 MT-ATP6 MT-ATP8 MT-CO1 MT-CO2 MT-CO3 MT-CYB MT-ND1 MT-ND2 MT-ND3 MT-ND4 MT-ND4L MT-ND5 MT-ND6 MTCL1 MTCL2 MTERF1 MTHFD1 MTOR MTUS2 MUC5AC MUC5B MUTYH MVP MX2 MXRA7 MYBL2 MYCBP2 MYCL MYH13 MYMK MYO15A MYO15B MYO1F MYO3A MYO3B MYO5A MYO5B MYO6 MYO9B MYOM2 MYRF MYRFL MYRIP MYT1L MZT2B N4BP2L1 NAA30 NADSYN1 NALCN NALF2 NAPEPLD NAV2 NCF2 NCK2 NCOR2 NDE1 NDUFAF6 NDUFS8 NECAB2 NECAP2 NECTIN1 NEK5 NEK6 NELFB NF1 NF2 NFE2L2 NFIB NFIC NFIX NFKBIA NGEF NGF NHERF2 NICOL1 NKX2-1 NKX2-4 NKX2-5 NOL3 NOL6 NOM1 NOTCH1 NOTCH2 NOTCH3 NOTUM NOXO1 NPAS3 NPM1 NR6A1 NRAS NRCAM NSD1 NSD2 NSG2 NT5DC4 NTF3 NTM NTNG2 NTRK1 NTRK2 NTRK3 NUDT14 NUDT18 NUDT3 NUP35 NUTM2A NWD1 NXN NYNRIN OAZ2 OBSL1 OC90 OCLN ODF2 OGT OPA1 OPCML OPRD1 OR9Q1 OSMR OST4 OTOF OTOP1 OTUD7A PA2G4 PACC1 PADI2 PAGR1 PAK3 PALB2 PALM2AKAP2 PANK4 PAQR4 PARD6A PARD6B PARD6G PARVB PASD1 PAX5 PAX6 PAXIP1 PBRM1 PBX3 PBX4 PCDH11X PCDH15 PCNT PCSK5 PDE11A PDE1A PDE4C PDE4D PDE4DIP PDE6C PDE9A PDGFRA PDGFRB PDIA2 PDK1 PDPK1 PDX1 PDXK PDZD7 PEBP4 PEPD PERM1 PFKFB1 PFKP PHF3 PHF6 PHF7 PHKG2 PHLDB1 PHLPP1 PHTF2 PI4K2A PI4KA PIGP PIK3C2G PIK3CA PIK3R1 PIK3R2 PIK3R6 PIM1 PIP5K1C PITPNM2 PKD1 PKD1L2 PKD2 PKMYT1 PKP1 PKP3 PLAAT3 PLAC8 PLAC8L1 PLBD2 PLCG1 PLCH2 PLEC PLEKHA6 PLEKHB2 PLEKHG7 PLEKHH1 PLEKHJ1 PLEKHN1 PLXNA4 PLXNB2 PMS1 PMS2 PNPLA3 PNPLA7 PNPT1 PNRC1 POC1A POLA1 POLA2 POLD1 POLD2 POLE POLN POLR2E POLR2F POLR2L POTEH POU2AF2 POU2F3 PPM1D PPP1R10 PPP1R13B PPP1R1B PPP1R27 PPP1R2C PPP2R2C PPP2R5E PRAC2 PRB2 PRDM1 PRDM12 PRDM16 PRKAG1 PRKAR1A PRKAR1B PRKCA PRKCB PRKCH PRKDC PRKN PROSER3 PRRT2 PRSS1 PRSS21 PRSS3 PRSS36 PRUNE1 PSMD2 PSMD8 PSME4 PSMG4 PSPH PTCH1 PTCH2 PTDSS2 PTEN PTK2B PTPN11 PTPN3 PTPN9 PTPRF PTPRJ PTPRK PTPRN2 PTPRS PTPRU PWP1 PWP2 PXMP2 QTGAL RAB11FIP5 RAB27A RAB3A RAB43 RAB6C RABGAP1L RAC1 RAD18 RAD21 RAD23A RAD50 RAD51 RAD52 RAF1 RAI14 RALGAPB RALGDS RANBP10 RANBP3 RANGAP1 RAPGEF1 RARB RASA3 RASGEF1A RAVER2 RB1 RBBP8 RBFOX3 RBL1 RBM19 RBM24 RBM47 RBMS3 RC3H1 RCAN3 REEP5 REEP6 REPS2 RERE RET RFLNA RGS17 RGS7 RGSL1 RHBDD2 RHEB RHOA RHPN2 RIBC1 RIBC2 RIT1 RMI2 RND1 RND3 RNF111 RNF144A RNF150 RNF169 RNF32 RNF43 ROBO2 ROPN1B ROPN1L ROR2 RORA ROS1 RP1 RPH3AL RPL39L RPRD2 RPS10-NUDT3 RPS6KA2 RPS6KA5 RPTOR RRAD RRBP1 RRM2 RRM2B RRP12 RRP1B RSAD1 RSF1 RSPO4 RTN4 RUNX1 RUNX2 RUNX3 RYR2 RYR3 SARDH SART1 SCAF4 SCAMP4 SCAP SCAPER SCGB2B2 SCN3B SCX SDC2 SDHB SDK1 SDK2 SDS SELENOO SELENOV SEMA3A SEMA7A SENP6 SERPINB6 SERPINE2 SETBP1 SETD2 SETDB1 SF3B1 SFRP1 SGPP2 SGSM1 SGTA SH2B2 SH2D2A SH2D4B SH3BP4 SH3PXD2A SH3RF3 SHANK2 SHB SHISA9 SHISAL1 SHMT1 SIAH3 SIX1 SKI SLC10A3 SLC13A2 SLC16A7 SLC22A14 SLC22A23 SLC22A3 SLC24A3 SLC25A13 SLC25A21 SLC25A26 SLC25A30 SLC27A4 SLC2A4RG SLC30A6 SLC35E1 SLC35E4 SLC35F1 SLC35F5 SLC36A1 SLC39A11 SLC39A13 SLC45A1 SLC45A4 SLC6A16 SLC7A7 SLCO4A1 SLIT3 SMAD2 SMAD4 SMAD7 SMARCA4 SMARCB1 SMARCD3 SMC1A SMC1B SMC3 SMC6 SMCR8 SMG7 SMO SMPD3 SMYD3 SNED1 SNRNP70 SNRPD3 SNTA1 SNTB2 SNTG1 SNX10 SNX13 SNX18 SNX29 SOCS1 SORCS1 SORCS2 SOWAHC SOX1 SOX10 SOX17 SOX2 SOX6 SOX8 SP1 SP6 SPAG1 SPAG6 SPATA13 SPATS2L SPEM2 SPESP1 SPIB SPMIP6 SPMIP8 SPOCK1 SPON1 SPOP SPRED3 SPTAN1 SPTB SRC SRP68 SRRM4 SRSF2 SSH1 ST3GAL3 ST6GALNAC2 ST6GALNAC3 STAG2 STARD3 STAT3 STEAP1B STIMATE STIMATE-MUSTN1 STK11 STK24 STK4 STPG3 STRADA STT3A SUFU SUMF1 SUN1 SUN5 SUPT20HL2 SUPT5H SUZ12 SV2B SYN1 SYN3 SYTL4 TACC2 TAF8 TAL1 TALDO1 TAPBP TAPBPL TAS1R2 TBC1D16 TBC1D22A TBC1D32 TBL3 TCERG1L TCF3 TCF7L2 TCL1B TCP11 TDRD10 TEAD3 TEDC1 TEN1 TENT4A TENT5C TEP1 TERT TESK2 TET2 TFCP2L1 TFEB TFF2 TG TGFBR2 THAP8 THSD4 TIAM2 TIE1 TIGD5 TIMM8A TJP3 TLE3 TLN2 TM9SF2 TMED1 TMEM108 TMEM134 TMEM150C TMEM178B TMEM213 TMEM229B TMEM250 TMEM258 TMEM270 TMEM41B TMEM94 TMPRSS4 TMTC4 TNFAIP3 TNFRSF14 TNFRSF1B TNNI3 TNRC18 TNRC6A TNRC6B TOE1 TP53 TP53TG3C TP73 TPCN2 TPM2 TPST1 TPTE TRAF2 TRAF3 TRAF4 TRAF7 TRAIP TRAM2 TRANK1 TRAPPC10 TRAPPC12 TRAPPC9 TREML1 TRIM62 TRIM9 TRIP13 TRMT44 TRPC6 TRPC7 TRPM2 TRPS1 TRRAP TSC1 TSC2 TSGA10 TSGA10IP TSHR TSKU TSNARE1 TSPAN11 TSPAN16 TSPAN2 TSPAN31 TSPAN32 TSPAN4 TSPAN9 TSPEAR TTC21B TTC3 TTC7B TTLL10 TUBA3E TUBA4A TUBA4B TUBGCP6 TUNAR TXLNA U2AF1 U2AF1L4 U2AF2 UBAC1 UBE2C UBE3B UBL4A UBXN2B UBXN6 UCN3 UFD1 UHRF1 UMODL1 UNC119B UNC93A UPK3B UPP2 UQCC5 USE1 USH2A USP20 USP7 UTP23 VAC14 VAMP1 VASH1 VCAN VHL VLDLR VN1R2 VOPP1 VPS50 VSIG8 VSTM4 VTI1B VWA5B2 VWA8 VWDE WDFY2 WDFY4 WDPCP WDR1 WDR4 WDR88 WDR90 WHRN WIPF2 WNT2 WNT5B WNT7B WSCD1 WT1 XKR5 XPO1 XPO6 XPR1 XRCC2 XRCC3 XRN1 XRRA1 XYLT1 YBX2 ZACN ZBTB22 ZBTB25 ZBTB32 ZBTB34 ZBTB46 ZC3H12A ZC3H12C ZCCHC14 ZDHHC11 ZDHHC14 ZDHHC15 ZFHX3 ZFHX4 ZFP41 ZFYVE21 ZGPAT ZMAT5 ZMIZ1 ZMYM2 ZNF180 ZNF217 ZNF276 ZNF319 ZNF346 ZNF41 ZNF423 ZNF44 ZNF451 ZNF470 ZNF496 ZNF525 ZNF598 ZNF600 ZNF611 ZNF677 ZNF682 ZNF705A ZNF710 ZNF721 ZNF761 ZNF808 ZNF816 ZNF821 ZNF823 ZNF853 ZNF875 ZNF91 ZNHIT6 ZP1 ZPBP2 ZRSR2 ZSCAN22 ZSCAN5A ZSWIM6
Column: 41598_2025_96204_MOESM1_ESM.xlsx-LC1_P3_Tissue-ANN_GENE

Genes (356): ABCC5 ABL1 ABRAXAS1 ACSF2 ACTA2 ACVR1B ADA2 AIMP2 AKT1 AKT2 AKT3 ALK APC AR ARAF ARID1A ARID1B ARID2 ASAH1 ASXL1 ATG4B ATM ATP7B ATR ATRX AURKA AURKB AURKC AXIN2 BAP1 BCL2 BCL6 BCOR BCORL1 BCR BIRC3 BLM BNIPL BORCS8-MEF2B BRAF BRCA1 BRCA2 BRIP1 BRSK2 BTK BYSL C11orf65 C12orf43 C16orf86 CA5B CALR CARD11 CBARP CBL CBLB CCND1 CCND3 CCNE1 CD274 CD79B CDC73 CDH1 CDK4 CDK6 CDKN2A CEBPA CHAD CHEK1 CHEK2 CIC CREBBP CRLF2 CSF1R CSF3R CTCF CTNNA1 CTNNB1 CUX1 CYLD DAXX DDR2 DICER1 DNAH1 DNAH6 DNAJB2 DNAJC6 DNM2 DNMT3A DOT1L DTYMK EED EGFR EGLN1 EMC3 ENKD1 EP300 EPAS1 EPHA5 EPM2AIP1 EPN1 ERBB2 ERBB3 ERBB4 ERG ESR1 ETFRF1 ETV6 EVI2A EXO1 EZH2 FAM20A FANCA FANCC FANCD2 FANCD2OS FANCE FANCF FAS FBXO11 FBXW7 FGF6 FGFR1 FGFR2 FGFR3 FGFR4 FH FLCN FLT3 FLT4 FRS2 FUBP1 GALNT12 GATA2 GATA3 GEN1 GNA11 GNAQ GNAS GREM1 GRIN2A H1-5 H2AC4 H2AC7 H3-3A H3-4 H3C11 H3C2 H3C4 H4C13 H4C2 HGF HMGXB3 HNF1A HOXB13 HPDL HSP90AA1 HSPA4L ID3 IDH1 IDH2 IFI30 IGF1R IGFLR1 IGL IKZF3 IL5 IL7R INHBA IRF4 JAK1 JAK2 JAK3 KAT6A KDM5C KDM6A KDR KEAP1 KHDC4 KIT KLC1 KMT2A KMT2B KMT2C KMT2D KRAS LGALS9 LGALS9B LGALS9C LIMD2 LRP1B LTBP4 MAP2K1 MAP2K2 MAP3K1 MAP3K14 MAP4K2 MCL1 MCRIP1 MDM2 MDM4 MED12 MEF2B MEN1 MET METTL23 MFSD11 MIEN1 MLH1 MRE11 MRPS18C MSH2 MSH6 MTCL2 MTOR MUTYH MXRA7 MYCL NEXN NF1 NF2 NFKBIA NKX2-1 NKX2-2 NKX2-4 NOTCH1 NOTCH2 NOTCH3 NPM1 NSD1 NSD2 NTRK1 NTRK2 NTRK3 OSMR PA2G4 PALB2 PARD6A PAX5 PBRM1 PDE9A PDGFRA PDGFRB PHF7 PHKG2 PIK3CA PIK3R1 PIK3R2 PIM1 PKD1 PLCG1 PMS1 PMS2 POLD1 POLE PPP1R27 PRAC2 PRDM1 PRDM16 PRKAG1 PRKAR1A PRKDC PRSS1 PRSS21 PRUNE1 PTCH1 PTEN PTPN11 PTPN9 PTPRN2 PXMP2 RAC1 RAD21 RAD23A RAD50 RAD51 RAF1 RASGEF1A RB1 REEP5 REEP6 RET RHEB RHOA RIBC1 RIT1 RNF43 ROS1 RUNX1 SDHB SETBP1 SETD2 SF3B1 SH2B2 SH2D2A SLC13A2 SMAD4 SMARCA4 SMARCB1 SMC1A SMC3 SMO SOCS5 SOX8 SPOP SPRTN SRC SRP19 SRSF2 STAG2 STAT3 STK11 STRADA SUFU SUZ12 SYN1 TAL1 TAPBP TCF3 TENT5C TERT TET2 TGFBR2 TIMM8A TMED1 TMEM108 TNFAIP3 TNFRSF14 TP53 TRAF3 TRB TSC1 TSC2 TSGA10 TSHR TSNARE1 TSPAN31 TUBA4B U2AF1 U2AF1L4 U2AF2 UBXN2B VHL WT1 XPO1 XRCC3 XRN1 ZBTB22 ZBTB32 ZFYVE21 ZHX3 ZNF217 ZNF276 ZNF496 ZNF598 ZPBP2 ZRSR2
Column: 41598_2025_96204_MOESM1_ESM.xlsx-LC1_P3_Organoid-ANN_GENE

Genes (1249): ABCA2 ABCC5 ABI3BP ABL1 ABL2 ABRAXAS1 ABT1 ACADSB ACOT7 ACOXL ACSF2 ACSL6 ACTA2 ACTB ACTG1 ACVR1B ACYP2 ADA2 ADAM8 ADAMTS2 ADAMTS7 ADAMTSL3 ADARB1 ADARB2 ADAT3 ADCY3 ADGRA1 ADGRB1 AGAP1 AGAP3 AGPAT3 AGRN AHCY AIMP2 AJAP1 AKR1B1 AKT1 AKT2 AKT3 ALK ALOX12B AMD1 AMMECR1 ANGPTL5 ANK1 ANKRD27 ANKRD7 ANKS1B AP1B1 AP3S1 APC APCDD1 APOH AR ARAF ARHGAP39 ARHGAP45 ARHGDIG ARHGEF1 ARHGEF11 ARID1A ARID1B ARID2 ARSL ASAH1 ASB1 ASCC2 ASF1A ASTN1 ASXL1 ATAD2 ATCAY ATE1 ATG10 ATG12 ATG2B ATG4B ATG9B ATL2 ATM ATP10A ATP2A3 ATP2B3 ATP4A ATP4B ATP6V1A ATP6V1B1 ATP7A ATP7B ATP8A2 ATR ATRX AURKA AURKB AURKC AUTS2 AXIN1 AXIN2 B2M B4GALNT2 B9D1 BAIAP2L1 BAP1 BARX2 BCAR3 BCAS4 BCKDK BCL2 BCL2L14 BCL6 BCO1 BCOR BCORL1 BCR BEGAIN BFSP2 BHLHE23 BIRC3 BLM BMP1 BMP2K BMP8A BMPR1A BNIPL BORCS8-MEF2B BRAF BRCA1 BRCA2 BRD1 BRI3BP BRIP1 BRSK2 BTBD18 BTK BYSL C10orf105 C11orf65 C12orf43 C16orf86 C16orf95 C2 C2CD2 C4orf50 C9orf72 CA5B CABP1 CACNA1C CACNA1H CACNA1S CACNA2D2 CACNB2 CACNG2 CACNG4 CADM1 CALR CAMKK2 CAMKMT CAMSAP1 CAMTA1 CAMTA2 CANX CAPN14 CAPZB CARD11 CBARP CBL CBLB CBLC CBY3 CC2D1A CCBE1 CCDC200 CCHCR1 CCND1 CCND3 CCNE1 CCNL1 CCR2 CD226 CD248 CD274 CD79A CD79B CDC34 CDC42BPB CDC42EP4 CDC73 CDH1 CDH22 CDH23 CDK12 CDK4 CDK5RAP2 CDK6 CDKAL1 CDKN2A CEBPA CELF2 CEP126 CEP128 CEP72 CEP85 CERS2 CFAP46 CFAP69 CFAP74 CFAP77 CFL1 CGB2 CHAD CHADL CHD6 CHEK1 CHEK2 CHID1 CHPF2 CHRNA4 CHSY3 CIC CIMIP2A CIMIP4 CKAP4 CLBA1 CLCN4 CLDN10 CLDN11 CLDN14 CLEC16A CLMB CLSTN2 CLYBL CNGB1 CNKSR1 CNN3 CNR2 CNTNAP5 COBL COL16A1 COL4A1 COL7A1 COQ8A COX6B1 CRACR2A CRADD CRAMP1 CREB5 CREBBP CRLF2 CRLF3 CRMP1 CRTC1 CRYBG3 CSDE1 CSF1R CSF3R CSMD3 CSNK1G2 CSTF1 CTBP2 CTCF CTDP1 CTIF CTNNA1 CTNNA3 CTNNB1 CTNNBIP1 CTPS1 CTRB1 CUBN CUX1 CUX2 CXorf38 CYB561D2 CYLD CYP11A1 DACH1 DAOA DAXX DBN1 DCST1 DDR2 DEGS2 DEXI DGAT1 DGKH DHRSX DHX57 DICER1 DIPK1B DLG1 DLG3 DMD DMKN DNAAF5 DNAH1 DNAH2 DNAH6 DNAI1 DNAJB2 DNAJB6 DNAJC11 DNAJC22 DNAJC6 DNM2 DNMT3A DOCK2 DOT1L DRG2 DRICH1 DSCAML1 DTL DTNB DTYMK DUSP10 DUSP12 ECD EDC3 EED EEF1D EEFSEC EFCAB12 EGFLAM EGFR EGLN1 EHD1 EHD3 EIF3D EIF5 ELAC1 ELF1 ELFN2 EMC3 EMILIN1 EML1 ENKD1 ENO3 ENPP6 ENTPD6 EOMES EP300 EPAS1 EPHA3 EPHA5 EPHA8 EPHB1 EPM2AIP1 EPN1 ERBB2 ERBB3 ERBB4 ERF ERG ERGIC1 ESR1 ETFRF1 ETV2 ETV6 EVC EVI2A EVI5 EVL EVPL EXO1 EXOC6 EZH2 F11R F2R FAAP20 FAM107A FAM120B FAM149B1 FAM171A1 FAM186A FAM20A FAM20C FAM219A FAM241B FAM81A FANCA FANCC FANCD2 FANCD2OS FANCE FANCF FARP1 FAS FBXO11 FBXW7 FGD1 FGF4 FGF6 FGFR1 FGFR2 FGFR3 FGFR4 FGL1 FH FHIT FIP1L1 FIZ1 FLCN FLT3 FLT4 FOSL2 FOXK1 FRMD3 FRMD5 FRS2 FUBP1 FUT7 GABBR2 GAL3ST2 GAL3ST4 GALNT12 GAS2 GATA1 GATA2 GATA3 GATA5 GCN1 GCNA GDPD5 GEN1 GFRA3 GJA3 GLG1 GLIS2 GLIS3 GLP1R GLYR1 GNA11 GNAI2 GNAL GNAQ GNAS GNG7 GOLGA3 GOPC GOSR1 GPATCH2L GPC2 GPC5 GPHN GPR26 GREB1L GREM1 GREM2 GRID1 GRIN2A GRK6 GRM8 GRTP1 GSE1 GSTP1 GUCY1B1 H1-5 H2AC4 H2AC7 H2BC12L H3-3A H3-4 H3C11 H3C2 H3C4 H4C13 H4C2 HAS1 HCAR1 HCN3 HDAC4 HDGFL3 HECTD3 HECW1 HECW2 HELT HELZ2 HGF HHEX HILPDA HIVEP3 HLTF HMG20B HMGXB3 HNF1A HNF1B HNRNPR HOOK2 HOXB13 HPDL HPS6 HRH3 HS3ST4 HS6ST1 HSF2BP HSP90AA1 HSP90B1 HSPA12A HSPA4L HSPG2 HSPH1 HTR1E HTR2C HYDIN ID3 IDH1 IDH2 IDNK IFI30 IFNLR1 IGF1R IGFLR1 IGLL1 IKZF1 IKZF3 IKZF5 IL13RA1 IL1R1 IL3RA IL7R IMMT INF2 ING5 INHBA INSR INSYN2B INTS4 IPO7 IQCE IRF4 IRS1 ISOC2 ITGA5 ITGB4 ITPR1 JAK1 JAK2 JAK3 JAKMIP3 JUP KAT6A KCNAB1 KCNE4 KCNK12 KCNK18 KCNMA1 KCNQ1 KCNQ4 KCNT1 KCTD16 KDM4C KDM5A KDM5C KDM6A KDM6B KDR KEAP1 KHDC1 KHDC4 KHK KIAA1217 KIAA1671 KIF17 KIF1A KIF26B KIT KLC1 KLHDC2 KLHL14 KLHL21 KLK10 KLLN KMT2A KMT2B KMT2C KMT2D KRAS KRT82 KRTAP10-12 L3MBTL2 L3MBTL4 LAIR2 LAMA3 LAMA5 LAMC1 LARS2 LDHAL6B LDLRAD3 LDLRAD4 LETM1 LGALS9 LGALS9B LGALS9C LGSN LHPP LIMD2 LIMK1 LMF2 LMTK3 LPCAT1 LPP LRBA LRFN5 LRP1B LRP4 LRP6 LRRC1 LRRC27 LRRC58 LRRFIP2 LRSAM1 LSM4 LTBP4 LTO1 LUC7L3 MACF1 MAEA MAN2B2 MAP1S MAP2K1 MAP2K2 MAP2K3 MAP2K4 MAP3K1 MAP3K14 MAP4K2 MAPK1 MAPK8IP3 MARF1 MARK1 MARVELD2 MATK MCF2L MCL1 MCM4 MCM9 MCRIP1 MDH2 MDM2 MDM4 ME2 MED12 MED14 MEF2B MEF2D MEIOC MEN1 MEOX1 MET METAP1 METTL23 MFSD11 MGAT4C MGAT5 MICAL3 MIEN1 MIMS2 MINK1 MIPOL1 MITF MLH1 MMP11 MNT MOB2 MORF4L1 MPPE1 MPRIP MRE11 MRPS18C MSH2 MSH6 MT-ATP6 MT-ATP8 MT-CO1 MT-CO2 MT-CO3 MT-CYB MT-ND1 MT-ND2 MT-ND3 MT-ND4 MT-ND4L MT-ND5 MT-ND6 MTA3 MTCL2 MTOR MUC1 MUC5B MUS81 MUTYH MVK MXRA7 MYCL MYH14 MYO15A MYO15B MYO1E MYO1F MYO9B MYOM2 MYRFL MYRIP MYT1L N4BP2L1 NAA50 NADSYN1 NALCN NANOS2 NBEAL1 NCAM1 NCAPG2 NCOA1 NDE1 NEBL NECAP2 NECTIN1 NEK6 NELFA NEURL1B NF1 NF2 NFATC2 NFE2L2 NFIB NFKBIA NGEF NHLRC4 NINL NISCH NKX2-1 NKX2-2 NKX2-5 NLRP10 NLRP14 NLRP3 NOL4L NOL6 NOS1 NOS3 NOTCH1 NOTCH2 NOTCH3 NOTUM NPAS1 NPAS2 NPM1 NPPA NRAS NRXN1 NSD1 NSD2 NTF3 NTHL1 NTNG2 NTRK1 NTRK2 NTRK3 NUDT3 NUP107 NUP210 NUP210L NXN NXNL2 NYNRIN OGT OOEP OPCML OPRD1 OR2B11 ORMDL3 OSBPL1A OSTC OTUD7A PA2G4 PACC1 PACS1 PADI1 PAK3 PALB2 PALM2AKAP2 PANK4 PARD6A PARD6G PAX5 PAX6 PAXBP1 PBRM1 PCBP3 PCCA PCDH1 PCDH11X PCDH8 PCID2 PCSK5 PDE4C PDE4D PDE5A PDE9A PDGFRA PDGFRB PDIA2 PDK1 PDPK1 PDX1 PDZD2 PEPD PERM1 PFN1 PGAM4 PGAP1 PGM5 PHEX PHF12 PHF6 PHF7 PHKG2 PIGL PIGP PIGQ PIGX PIK3C2B PIK3C2G PIK3CA PIK3R1 PIK3R2 PIK3R6 PIM1 PIP4K2B PIP5K1A PITPNM2 PKD1 PKLR PKP1 PLAAT4 PLAC8 PLCG1 PLCG2 PLCH2 PLEKHA6 PLEKHB2 PLEKHJ1 PLEKHN1 PLPP3 PLXNA1 PLXNA4 PMS1 PMS2 PNPLA3 PNRC1 PODNL1 POLA1 POLA2 POLD1 POLE POLR2A POLR2E POLR2F POLR3F POM121C POU2AF2 POU3F3 PPFIBP2 PPM1D PPP1R27 PPP2CB PPP2R1A PPP2R2C PPP2R5A PRAC2 PRB2 PRDM1 PRDM16 PREX1 PRKAA1 PRKAG1 PRKAG2 PRKAR1A PRKAR1B PRKAR2A PRKCA PRKDC PRKN PRR12 PRR5 PRR7 PRRG2 PRSS1 PRSS21 PRSS3 PRSS36 PRUNE1 PSMG3 PSMG4 PSORS1C1 PSORS1C2 PTCH1 PTDSS2 PTEN PTH1R PTK2 PTP4A1 PTPN11 PTPN4 PTPRF PTPRJ PTPRK PTPRN2 PTPRS PXMP2 PXYLP1 PYGB QTGAL QTMAN RAB11FIP5 RAB3A RAC1 RAD17 RAD21 RAD23A RAD50 RAD51 RAF1 RALGDS RANGAP1 RARB RASA3 RASGEF1A RAVER2 RB1 RBBP8 RBBP9 RBFOX1 RBFOX3 RBL2 RBM20 RBM24 RBM38 RBM47 RCC2 REEP5 REEP6 RERGL RET RFC1 RHAG RHBDD2 RHBDF1 RHEB RHOA RIBC1 RIBC2 RIC3 RIT1 RND2 RNF111 RNF150 RNF152 RNF183 RNF43 RNFT2 ROBO2 ROGDI ROR2 ROS1 RPS10-NUDT3 RPS6KA2 RPTOR RRM2 RRP12 RSF1 RSPO4 RTN3 RUNX1 RXFP1 SBK1 SBNO2 SCAMP4 SCAP SCAPER SCN8A SCRIB SCUBE2 SCUBE3 SDCCAG8 SDHB SDK1 SDK2 SELENOV SEMA6B SEMA7A SETBP1 SETD2 SETDB1 SF3B1 SFMBT1 SGCZ SGMS1 SGSM1 SGSM2 SH2B2 SH2D2A SH2D3C SH3BP4 SH3KBP1 SHISA5 SHROOM2 SIX1 SLC10A3 SLC13A2 SLC16A7 SLC22A14 SLC22A23 SLC22A3 SLC24A3 SLC25A21 SLC25A26 SLC25A30 SLC26A3 SLC30A4-AS1 SLC30A6 SLC35E1 SLC35E4 SLC35F5 SLC39A11 SLC3A1 SLC45A1 SLC67A1 SLC7A14 SLC7A7 SLC7A9 SLC8A3 SLIT1 SLIT3 SLX4IP SMAD1 SMAD2 SMAD3 SMAD4 SMARCA4 SMARCB1 SMARCD3 SMC1A SMC1B SMC3 SMC6 SMG7 SMO SNED1 SNRNP25 SNRNP70 SNTA1 SNTG1 SNX32 SOCS2 SOCS5 SORCS2 SOWAHC SOX1 SOX10 SOX17 SOX2 SOX8 SP1 SPEN SPMIP6 SPON1 SPOP SPRING1 SPTAN1 SRC SRSF2 ST3GAL6 STAG2 STAT3 STEAP1B STIMATE STIMATE-MUSTN1 STK11 STK26 STK3 STK38L STRADA STT3A STXBP1 SUFU SUN1 SUPT3H SUZ12 SV2C SYAP1 SYN1 SYNJ1 SYT10 SYT7 TACC2 TAFA5 TAL1 TALDO1 TAOK2 TAPBP TAPBPL TATDN3 TBC1D22A TBCD TCERG1L TCF3 TCP11L2 TEAD3 TEN1 TENT5C TERF2 TERT TESK2 TET2 TFCP2L1 TFDP1 TFEB TGFBR2 TGIF1 THAP3 THBS3 THSD4 TIE1 TIGD5 TIMM8A TLN2 TMED1 TMEM106A TMEM108 TMEM147 TMEM154 TMEM177 TMEM178B TMEM219 TMEM250 TMEM43 TMPRSS3 TMPRSS4 TNFAIP3 TNFRSF14 TNNC1 TNRC18 TOE1 TOP1 TOR2A TP53 TP53TG3C TPCN2 TPTE TRAF3 TRAPPC12 TRIM46 TRPM8 TSC1 TSC2 TSGA10 TSHR TSNARE1 TSPAN11 TSPAN31 TSPAN4 TSPEAR TTLL1 TTLL10 TUBA1B TUBA4A TUBA4B TUBB4B TWIST2 U2AF1 U2AF1L4 U2AF2 UBL4A UBXN2B UHRF1 ULK3 UNC5CL UNC79 UPK3B UPP2 UQCC5 USE1 USP26 USP42 USP43 UTP23 UTRN VAMP1 VAT1 VCAN VHL VIPR2 VSIG8 VWA2 VWA3B VWC2L VWF WDR4 WDR44 WNT2 WSCD1 WT1 XKR5 XPO1 XPO6 XPR1 XRCC2 XRCC3 XRN1 XXYLT1 YIPF1 YWHAH YWHAQ ZBTB22 ZBTB32 ZBTB48 ZC3H7B ZC3HC1 ZCCHC10 ZCCHC14 ZDHHC11 ZDHHC14 ZDHHC2 ZFHX4 ZFTA ZFYVE21 ZNF217 ZNF276 ZNF28 ZNF318 ZNF362 ZNF41 ZNF44 ZNF468 ZNF496 ZNF510 ZNF573 ZNF598 ZNF652 ZNF710 ZNF721 ZNF730 ZNF765 ZNF831 ZNHIT6 ZP1 ZPBP2 ZRSR2 ZSCAN22
Column: 41598_2025_96204_MOESM1_ESM.xlsx-LC1_P4_Tissue-ANN_GENE

Genes (358): ABCC5 ABL1 ABRAXAS1 ACTA2 ACVR1B ADA2 AIMP2 AKT1 AKT2 AKT3 ALK APC AR ARAF ARID1A ARID1B ARID2 ARMH1 ASAH1 ASXL1 ATG4B ATM ATR ATRX AURKA AURKB AURKC AXIN2 BAP1 BCL2 BCL6 BCOR BCORL1 BCR BIRC3 BLM BNIPL BORCS8-MEF2B BRAF BRCA1 BRCA2 BRIP1 BRSK2 BTK BYSL C11orf65 C12orf43 C16orf86 CA5B CALR CARD11 CBARP CBL CBLB CCND1 CCND3 CCNE1 CCNL1 CD274 CD79B CDC73 CDH1 CDK12 CDK4 CDK6 CDKN2A CEBPA CHEK1 CHEK2 CIC CREBBP CRLF2 CSF1R CSF3R CTCF CTNNB1 CUX1 CYLD DAXX DDR2 DICER1 DNAH1 DNAH6 DNAJB2 DNAJC6 DNM2 DNMT3A DOT1L DRC12 DTYMK EED EGFR EGLN1 EMC3 ENKD1 EP300 EPAS1 EPHA5 EPM2AIP1 EPN1 ERBB2 ERBB3 ERBB4 ERG ESR1 ETFRF1 ETV6 EVI2A EXO1 EZH2 FAM20A FANCA FANCC FANCD2 FANCD2OS FANCE FANCF FAS FBXO11 FBXW7 FGF4 FGF6 FGFR1 FGFR2 FGFR3 FGFR4 FH FLCN FLT3 FLT4 FRS2 FUBP1 GALNT12 GATA2 GATA3 GEN1 GNA11 GNAQ GNAS GREM1 GRIN2A H1-5 H2AC4 H2AC7 H3-3A H3-4 H3C11 H3C2 H3C4 H4C13 H4C2 HGF HMGXB3 HNF1A HOXB13 HPDL HSP90AA1 HSPA4L ID3 IDH1 IDH2 IFI30 IGF1R IGFLR1 IGL IKZF3 IL5 IL7R INHBA IRF4 JAK1 JAK2 JAK3 KAT6A KDM5C KDM6A KDR KEAP1 KHDC4 KIT KLC1 KMT2A KMT2B KMT2C KMT2D KRAS LETM1 LGALS9 LGALS9B LGALS9C LIMD2 LRP1B LTBP4 MAP2K1 MAP2K2 MAP3K1 MAP3K14 MAP4K2 MCL1 MCRIP1 MDM2 MDM4 MED12 MEF2B MEN1 MET METTL23 MFSD11 MIEN1 MKRN2 MLH1 MRE11 MRPS18C MSH2 MSH6 MTCL2 MTOR MUTYH MXRA7 MYCL NEXN NF1 NF2 NFE2L2 NFKBIA NKX2-1 NKX2-2 NKX2-4 NOTCH1 NOTCH2 NOTCH3 NPM1 NSD1 NSD2 NTRK1 NTRK2 NTRK3 OSMR PA2G4 PALB2 PARD6A PAX5 PBRM1 PDE9A PDGFRA PDGFRB PHF7 PHKG2 PIK3CA PIK3R1 PIK3R2 PIM1 PKD1 PLCG1 PMS1 PMS2 POLD1 POLE PPP1R27 PRAC2 PRDM16 PRKAG1 PRKAR1A PRKDC PRSS1 PRSS21 PRUNE1 PTCH1 PTEN PTPN11 PTPRN2 PXMP2 RAC1 RAD21 RAD23A RAD50 RAD51 RAF1 RASGEF1A RB1 REEP5 REEP6 RET RFC1 RHEB RHOA RIBC1 RIT1 RNF43 ROS1 RUNX1 SDHB SETBP1 SETD2 SF3B1 SH2B2 SH2D2A SLC13A2 SMAD4 SMARCA4 SMARCB1 SMC1A SMC3 SMO SOCS5 SOX8 SPOP SPRTN SRC SRP19 SRSF2 STAG2 STAT3 STK11 STRADA SUFU SUZ12 SYN1 TAL1 TAPBP TCF3 TENT5C TERT TET2 TGFBR2 TIMM8A TMED1 TMEM108 TNFAIP3 TNFRSF14 TP53 TRAF3 TRB TSC1 TSC2 TSGA10 TSHR TSNARE1 TSPAN31 TUBA4B U2AF1 U2AF1L4 U2AF2 UBXN2B VHL WT1 XPO1 XRCC3 XRN1 ZBTB22 ZBTB32 ZFYVE21 ZNF217 ZNF276 ZNF496 ZNF598 ZPBP2 ZRSR2
Column: 41598_2025_96204_MOESM1_ESM.xlsx-LC1_P4_Organoid-ANN_GENE

Paper: PMC11978853 (part 2 of 10)
